Paper: PMC9918494
Gene lists read by software from the paper's tables and supplementary files (Rummagene). Names were converted to human gene symbols, whatever the organism studied; row order is not kept.

Column: 41540_2023_267_MOESM3_ESM.xlsx-2230_genes-Gene
Caption: Therefore, we collected a total of 2230 candidate immune-related genes (IR genes) (Supplementary Data **1**)  Supplementary Data 1
Genes (2216): A3GALT2 AAAS AATF ABCB1 ABCC2 ABHD8 ABL1 ABL2 ACADVL ACOT6 ACP1 ACP5 ACSBG2 ACSM5 ACTA1 ACTB ACTC1 ACTG1 ACTL6A ACTR1A ACTR1B ACVRL1 ACY1 ADAMTS17 ADAMTS7 ADAP2 ADM5 ADO AFDN AGAP2 AGAP5 AGAP6 AGO2 AGO4 AGT AGTR1 AGXT AIDA AIMP2 AKR1D1 AKT1 AKT3 ALB ALDH7A1 ALDOA ALDOC ALK AMFR ANAPC11 ANAPC4 ANG ANK2 ANKLE2 ANKRD2 ANKRD30B ANKRD36 ANKS3 ANO3 ANP32E AOAH AOC1 AP1B1 AP1M1 AP1S3 AP2A1 AP2B1 AP2M1 AP5B1 APCS APEX1 APEX2 APLNR APOA1 APOE APOH APOL6 APP APTX AQP3 AR AREG ARFGEF1 ARG1 ARHGAP11B ARHGAP15 ARHGAP21 ARHGAP9 ARHGDIA ARHGEF1 ARHGEF7 ARID1A ARID3A ARIH1 ARIH2 ARL3 ARPP19 ARRB1 ARSF ASB16 ASB2 ASH2L ASPDH ATAT1 ATF1 ATF3 ATF4 ATG3 ATM ATP11B ATP2A1 ATP5F1C ATP5MK ATP5PB ATP5PD ATP6V0A1 ATP6V0D1 ATP6V1A ATP6V1B2 ATR ATRAID ATXN7L2 AUNIP AURKA AURKB AVEN AXIN1 B2M BABAM2 BACH1 BAD BAG1 BAG4 BAG5 BAG6 BAIAP2 BAIAP2L1 BAIAP3 BAK1 BANK1 BANP BARD1 BARHL2 BAX BCAP31 BCAS1 BCCIP BCL10 BCL2 BCL2L1 BCL2L12 BCORL1 BDKRB2 BECN1 BGN BID BIRC2 BIRC3 BLM BMI1 BMP1 BMX BPIFC BPTF BRAF BRAP BRCA1 BRCA2 BRCC3 BRD1 BRD4 BRF1 BRIP1 BRMS1L BRPF1 BRSK1 BST2 BTD BTG4 BTK BTLA BTRC C11orf21 C15orf40 C2CD4A C5orf47 C5orf52 C6 C6orf136 C6orf52 C6orf89 C9orf153 C9orf57 CA12 CABLES1 CABLES2 CACNB3 CACNB4 CACYBP CADM1 CADM2 CALCRL CALHM2 CALM1 CALN1 CALR CAMK2A CAMK2B CAMK2D CAMLG CANX CAPN8 CAPZA2 CARD16 CARM1 CASKIN1 CASP10 CASP2 CASP3 CASP7 CASP8 CATSPERD CATSPERG CAV1 CAVIN3 CBL CBLB CBLC CBLN3 CBX4 CCAR1 CCDC107 CCDC28A CCDC3 CCDC39 CCDC77 CCDC8 CCDC93 CCK CCL2 CCL22 CCL24 CCL25 CCNA2 CCNB3 CCNDBP1 CCNE1 CCNG1 CCNH CCNI CCP110 CCR4 CCR5 CCRL2 CD14 CD160 CD1D CD2 CD22 CD247 CD274 CD28 CD2AP CD38 CD3D CD3E CD3G CD4 CD40 CD40LG CD44 CD47 CD48 CD5 CD58 CD69 CD7 CD70 CD72 CD79A CD79B CD80 CD82 CD86 CD8A CDC14A CDC14B CDC37 CDC42 CDC42EP2 CDC42EP3 CDC42EP5 CDC42SE1 CDC45 CDC7 CDC73 CDCA2 CDCP2 CDH1 CDHR1 CDHR4 CDIPT CDK1 CDK11B CDK2 CDK20 CDK5 CDK7 CDK8 CDK9 CDKN1A CDKN1B CDKN2A CDKN2AIP CDR2 CDS1 CDYL CEACAM1 CEACAM5 CEBPZ CELF5 CENPH CEP72 CEP95 CERS2 CETN3 CFAP210 CFDP1 CFLAR CFP CHCHD3 CHCHD4 CHCHD7 CHD3 CHD8 CHEK1 CHEK2 CHMP3 CHMP7 CHP2 CHST15 CHUK CILP CISH CLDN22 CLDN25 CLEC2A CLEC2B CLIP3 CLPSL2 CLSTN1 CLTC CMC4 CMTM6 CNNM4 CNOT6 CNP CNTN1 CNTRL COCH COG4 COG6 COL17A1 COL18A1 COL25A1 COL2A1 COL5A1 COLEC12 COMTD1 COP1 COPB1 COPB2 COPG1 COPS2 COPS3 COPS5 COPS7A COPZ1 COQ4 COQ9 CORO1A CORO1C COX20 COX5A COX5B COX6A1 COX6B1 COX6C COX7A2 COX7A2L COX7C CPSF4 CPXM2 CRADD CREB1 CREBBP CRK CRKL CRMP1 CRY2 CRYAB CRYZL1 CSDE1 CSF1 CSF2 CSF2RA CSF2RB CSF3 CSF3R CSN2 CSN3 CSNK1A1 CSNK1D CSNK2A1 CSNK2A2 CSNK2B CST4 CSTA CTBP1 CTCF CTDP1 CTDSP2 CTLA4 CTNNA2 CTNNB1 CTNND1 CTSC CUL1 CUL3 CUL4A CUL5 CUL7 CUL9 CUX1 CWC15 CXADR CXCL1 CXCR4 CXCR6 CYB5D1 CYC1 CYP19A1 CYP4F2 CYTH1 CYTH3 DAAM2 DAB1 DAB2IP DAND5 DAP3 DAPK1 DAXX DBN1 DBNL DBR1 DCAF1 DCN DCTN2 DDB1 DDR1 DDX49 DEAF1 DEDD DEDD2 DEFA4 DEFB108B DEK DERL1 DGKA DGKZ DHCR24 DHFR DHRS4L2 DHX16 DLG2 DLG4 DLGAP3 DMP1 DMRTC1B DMTF1 DNAAF9 DNAJA3 DNAJB1 DNAJB6 DNAJB8 DNAJC5 DNASE1L3 DNMBP DNMT1 DNTTIP2 DOC2A DOCK4 DOHH DOK1 DPP4 DRAXIN DSC2 DSG2 DTL DTNBP1 DUSP14 DYNLL1 DYNLL2 DYRK1A E2F1 E4F1 EBI3 ECHDC3 ECSIT EEA1 EEF1A1 EEF1B2 EEF2 EFCAB14 EFEMP2 EFNA3 EGFR EGR1 EHMT1 EHMT2 EIF1AX EIF2AK2 EIF2S1 EIF2S2 EIF3B EIF3I EIF4A3 EIF5A2 ELAPOR1 ELAVL1 ELK1 ELL ELMO3 ELOC ELOF1 ELOVL6 ELP1 ELP2 ELP5 EMC4 ENPP1 ENSA EP300 EP400 EPB42 EPHA3 EPOR EPS15 EPS15L1 EPS8L3 EQTN ERBB2 ERBB4 ERBIN ERCC2 ERCC3 ERCC6 ERCC8 ERLIN2 ERMP1 ESD ESR1 ETHE1 ETS1 ETS2 ETV1 EWSR1 EXOG EZR FAAH2 FADD FAF1 FAF2 FAIM2 FAM111A FAM168A FAM178B FAM216B FAM222B FAM47C FAM50A FAM86B1 FAM86B2 FAM9A FARSA FAS FASLG FASN FAXDC2 FBF1 FBXO11 FBXO4 FBXO42 FBXO45 FBXO47 FBXW11 FCGR1A FCGR2A FCGR3A FCGR3B FCHO2 FCN1 FCRL3 FGF11 FGF4 FGFR1 FGG FGR FICD FIP1L1 FKBP1A FKBP3 FLII FMOD FN1 FNBP1 FNTA FOXM1 FOXP3 FOXQ1 FPGS FPR3 FSHB FTMT FTSJ3 FUT1 FYB1 FYN G3BP1 G3BP2 G6PD GAB2 GABARAPL1 GABBR1 GABPA GANAB GAPDH GAST GATAD1 GBA1 GEMIN4 GET4 GFRA2 GHR GLG1 GLUL GMIP GNA11 GNAO1 GNAT2 GNB1 GNB2 GNB3 GNL3 GNL3L GNPTAB GOLGA2 GOLGA6L4 GOLGA8A GP1BA GPR162 GPR35 GPR52 GPRC5D GPS1 GPS2 GPSM2 GPX8 GRAP GRAP2 GRB10 GRB2 GRK1 GRK5 GRK6 GSK3B GSS GSTA5 GSTCD GSTT2 GTF2A1 GTF2F1 GTF2H1 GTF2H5 GTF2I GUCA1A GZMA GZMB H1-1 H1-5 H2AC20 H2AC21 H2AC8 H2AX H2AZ2 H2BC12 H2BC17 H2BC21 H3-3A H3-4 H3C1 H3C14 H4C16 HABP4 HAUS4 HAUS7 HBS1L HCFC1 HCFC1R1 HCK HDAC1 HDAC2 HDAC4 HDAC5 HDAC6 HDAC7 HDAC9 HDC HEATR5B HECA HECTD2 HECTD3 HECW1 HECW2 HERPUD1 HES3 HEXIM1 HFE HGF HGS HHEX HIC2 HIF1A HINFP HIPK1 HIPK2 HIPK3 HIVEP1 HK1 HLA-A HLA-B HLA-C HLA-DRB1 HLA-E HLA-G HMGA1 HMGB1 HMGB2 HNF1A HNF4A HNRNPA1L2 HNRNPA2B1 HNRNPAB HNRNPD HNRNPH2 HNRNPK HOXA4 HOXB1 HOXB3 HOXC6 HOXD10 HOXD11 HOXD3 HOXD8 HOXD9 HPR HRAS HS3ST5 HSP90AA1 HSP90AB1 HSPA1A HSPA1B HSPA4 HSPA5 HSPA8 HSPA9 HSPB1 HSPB2 HSPB6 HSPB8 HSPE1 HSPG2 HTR2A HTT HUWE1 IARS1 IBA57 IBTK ICAM1 ICAM2 ICAM5 IDNK IER2 IFI16 IFI6 IFIT3 IFNA1 IFNA16 IFNA8 IFNAR2 IFNGR1 IFNGR2 IFTAP IGF1R IGFL2 IGHMBP2 IKBKB IKBKE IKBKG IKZF3 IKZF4 IL10 IL10RA IL12B IL12RB2 IL13 IL15 IL17C IL18 IL1R1 IL1RAP IL2 IL21R IL27RA IL2RA IL2RB IL2RG IL33 IL33R IL4 IL4R IL5 IL5RA IL6ST IL9R IMMT IMPA1 INA ING1 ING2 ING3 ING4 ING5 INO80C INPP4B INSR INTS3 INTS6 IPMK IPO11 IQCN IRAK1 IRAK2 IRAK3 IRAK4 IRF1 IRF5 IRF7 IRF8 IRF9 IRS1 IRS2 ITCH ITGA2B ITGAL ITGAM ITGB1 ITGB2 ITGB3 ITGB7 ITK ITPK1 ITSN1 ITSN2 IVNS1ABP JAK1 JAK2 JAK3 KALRN KAT2A KAT2B KAT5 KAT6A KAT7 KAT8 KATNA1 KCNA1 KCNA3 KCNAB1 KCNAB2 KCNC4 KCNH2 KCNH8 KCNK5 KCNMA1 KCNRG KCTD20 KDM1A KDM4D KEAP1 KHDRBS1 KHNYN KIAA1191 KIF11 KIF12 KIF1B KIR3DL2 KISS1 KIT KLF6 KLHL4 KLK3 KLRC1 KLRC2 KLRC3 KLRD1 KLRG1 KMT2A KMT2E KMT5A KPNA1 KPNA2 KPNA4 KPNB1 KRAS KRIT1 KRT18 KRT6C KRTAP19-6 KRTAP24-1 KRTCAP2 L3MBTL1 LACTB LAD1 LAIR1 LAMP2 LAMTOR5 LANCL3 LAT LATS2 LBR LCE3C LCE3E LCK LCP2 LEKR1 LGALS1 LGALS2 LGALS3 LGALS3BP LHX6 LILRB1 LILRB2 LILRB5 LLGL1 LMAN1 LMLN LMNA LNX1 LRR1 LRRC23 LRRCC1 LRRFIP1 LRRFIP2 LRRK2 LRRTM4 LRTM2 LSAMP LSM5 LTA LTB LTBP1 LTK LUC7L LY6G6C LY96 LYN LYRM1 LYRM9 MACC1 MACO1 MACROD2 MAD1L1 MAD2L1 MADCAM1 MADD MAFK MAGEA1 MAGEA2 MAGEA4 MAGED2 MAGEH1 MAP1A MAP1B MAP1LC3A MAP2 MAP2K1 MAP3K1 MAP3K5 MAP3K7 MAP3K8 MAP4 MAP4K2 MAP6 MAP7D1 MAP9 MAPK1 MAPK10 MAPK11 MAPK14 MAPK3 MAPK8 MAPK8IP3 MAPK9 MAPT MARK1 MARK2 MAS1L MAU2 MAVS MBD3L5 MBD4 MBD6 MBTPS2 MCCD1 MCM10 MDC1 MDH1 MDK MDM2 MDM4 MECP2 MED1 MED12 MED13L MED14 MED16 MED17 MED21 MED24 MED25 MEF2C MEF2D MEN1 MEOX2 MEP1B MESP1 METAP1 METAP2 METRNL MFAP1 MGST3 MIA MICA MICB MIF MIPOL1 MITF MKRN1 MLANA MMP11 MMP14 MMP2 MMP26 MMP7 MMP9 MMRN1 MNAT1 MPDZ MPLKIP MPP2 MPP4 MR1 MRPL27 MRPL48 MRPS2 MRTO4 MS4A1 MS4A2 MS4A3 MSH2 MSH6 MSL2 MSN MSRB1 MT1B MT1G MTA1 MTA2 MTCH2 MTOR MTX1 MUC1 MUC16 MUC20 MUL1 MUS81 MYC MYD88 MYF6 MYH1 MYH10 MYL12B MYL5 MYO10 MYO15A MYO5A MYOC NAALAD2 NABP2 NANOS1 NANOS2 NANS NCAM1 NCAN NCF1 NCK1 NCK2 NCKAP1 NCKIPSD NCOA1 NCOA3 NCOA6 NCOR1 NCR3LG1 NDN NDST3 NDUFA10 NDUFA11 NDUFA12 NDUFA13 NDUFA2 NDUFA5 NDUFA6 NDUFA8 NDUFA9 NDUFAF5 NDUFAF6 NDUFAF8 NDUFB10 NDUFB11 NDUFB3 NDUFB4 NDUFB5 NDUFB6 NDUFB7 NDUFB8 NDUFB9 NDUFC2 NDUFS1 NDUFS2 NDUFS3 NDUFS4 NDUFS5 NDUFS7 NDUFS8 NDUFV1 NDUFV2 NECTIN2 NEDD4 NEK2 NENF NEXMIF NF1 NFATC1 NFATC2 NFKB1 NFKBIA NFYA NFYB NHERF1 NHLRC3 NID2 NIP7 NIPBL NIT2 NKX6-3 NLGN3 NMD3 NME1 NME1-NME2 NOC2L NOD1 NOL3 NOP53 NOP56 NOS1 NOS1AP NOS2 NOSIP NOTCH1 NOTCH4 NPAS4 NPIPA5 NPM1 NPPC NQO1 NQO2 NR0B2 NR2C1 NR2F6 NR3C1 NR4A1 NRAS NRG1 NSF NSMAF NSUN6 NTM NTNG1 NUB1 NUCLEOLIN NUDT1 NUDT10 NUDT5 NUDT8 NUMB NUP153 NUP35 NUP54 NXNL1 OCEL1 OCLN OPA1 OPCML OPRK1 OR10G8 OR10H3 OR13C5 OR1J1 OR2A12 OR2D3 OR2J2 OR2T3 OR2T35 OR51I1 OR52I2 OR5A2 OR5AR1 OR5C1 OR6B3 OR6C3 OR7A17 OR7G3 OR8D1 OR8D4 OR8I2 OS9 OSBPL10 OSBPL9 OSTF1 OTC OTUB1 OTUD6A OTX2 PABPC1 PACSIN2 PADI4 PAEP PAG1 PAGE2 PAGE2B PAICS PAK1IP1 PAK3 PALM PAM16 PAN2 PARD3 PARD6A PARK7 PARP1 PCDHB15 PCDHB5 PCGF3 PCNA PDCD1 PDCD10 PDCD1LG2 PDCD2L PDCD5 PDCD6 PDCD7 PDE6D PDGFD PDHA2 PDIA2 PDIA3 PDK1 PDLIM7 PDPN PDPR PDZD2 PEF1 PELI1 PEX13 PEX2 PGR PHB1 PHB2 PHF1 PHF20 PHLDA2 PIAS1 PIAS2 PIGB PIK3CA PIK3CD PIK3CG PIK3R1 PIK3R2 PIN1 PINK1 PIP4K2B PIRT PKD2 PLA2G4B PLAAT4 PLAC8 PLAC8L1 PLAGL1 PLAT PLAU PLAUR PLCB2 PLCB3 PLCB4 PLCG1 PLD1 PLD3 PLEKHG4B PLG PLIN1 PLK1 PLK2 PLK3 PLXNB1 PMAIP1 PMFBP1 PML POLA1 POLDIP3 POLE POLR1A POLR1F POLR1G POLR2A POLR3F POMP POR PORCN POTEF POU2F1 POU5F1 PPARA PPARGC1A PPIA PPP1CA PPP1CB PPP1CC PPP1R13B PPP1R13L PPP2R1B PPP2R3A PPP2R5A PPP4C PPP4R1 PPWD1 PRAM1 PRAP1 PRDM2 PRDX1 PREX1 PRF1 PRG2 PRIM1 PRKCB PRKCD PRKCSH PRKCZ PRKD1 PRKDC PRKN PRKRA PRLR PRMT1 PRMT2 PRMT3 PRMT5 PROKR1 PROM2 PRPF40A PRSS36 PRTN3 PSEN1 PSMA1 PSMA2 PSMA3 PSMA4 PSMA5 PSMA6 PSMA7 PSMB1 PSMB10 PSMB2 PSMB3 PSMB4 PSMB5 PSMB6 PSMB7 PSMB8 PSMB9 PSMC2 PSMC3 PSMC5 PSMD1 PSMD10 PSMD2 PSMD4 PSMD7 PSME1 PSME2 PSME3 PSTPIP2 PTAFR PTBP3 PTEN PTF1A PTGER1 PTGS1 PTGS2 PTK2 PTK2B PTMA PTPA PTPN1 PTPN11 PTPN12 PTPN13 PTPN18 PTPN22 PTPN6 PTPRC PTPRCAP PTPRK PTPRZ1 PTRH1 PTTG1 PTX3 PUM2 PVR PXDN PXN PZP QPRT RAB11FIP4 RAB21 RAB3A RAB41 RAB44 RAB5A RAB8A RABAC1 RABGEF1 RAC1 RAC2 RAC3 RACK1 RAD1 RAD21 RAD23A RAD23B RAD51 RAD52 RAE1 RAET1E RAET1G RAET1L RAF1 RAG1 RAG2 RALA RALBP1 RALGDS RANBP2 RAP1GDS1 RARA RASA1 RASD1 RASGRF1 RASGRF2 RASIP1 RASL11A RASSF1 RASSF2 RASSF3 RASSF5 RB1 RB1CC1 RBBP5 RBBP8 RBCK1 RBM15 RBM18 RBM22 RBM25 RBX1 RC3H1 RCHY1 RCSD1 RECQL4 REL RELA RELN REPS1 REXO2 RFC1 RFFL RFK RFT1 RFWD3 RFX8 RGL1 RGL2 RGL4 RGPD1 RGS14 RGS16 RHBDD3 RHEB RHEBL1 RHOA RIGI RIMBP3B RIMBP3C RIN1 RING1 RIOK2 RIPK1 RIPK2 RIPK3 RIPPLY1 RMDN3 RNASE1 RNF10 RNF115 RNF128 RNF135 RNF2 RNF20 RNF216 RNF220 RNF31 RNF34 RNF41 RNF43 RNLS RNPS1 RO60 ROM1 RORC RPA1 RPL10 RPL10A RPL11 RPL13 RPL13A RPL18A RPL21 RPL23 RPL23A RPL24 RPL26 RPL34 RPL35A RPL36 RPL36A RPL37A RPL38 RPL5 RPL7A RPL7L1 RPL8 RPL9 RPLP0 RPP38 RPRD2 RPS10 RPS18 RPS2 RPS20 RPS23 RPS25 RPS26 RPS27 RPS3 RPS3A RPS7 RPSA RRAS2 RRM2 RRM2B RRP12 RTF1 RUSF1 RYBP S100A4 S100A9 S100B S100G SACM1L SAMD4B SAMM50 SAMSN1 SAP30 SAR1B SARM1 SBK2 SCAMP4 SCD SCMH1 SCN11A SDC2 SDCBP2 SDHA SEC11A SEC14L2 SEC14L3 SEC61A1 SEL1L SELE SELENOP SELL SELP SELPLG SEMA3C SEMA4D SEMA6B SENP3 SEPSECS SEPTIN4 SEPTIN6 SERBP1 SERPINA1 SERPINB9 SERPINE3 SERPING1 SERPINH1 SET SETD2 SETD6 SETD7 SETDB1 SFN SGCD SGMS1 SGSH SH2B1 SH2B2 SH2D7 SH3BP1 SH3BP2 SH3GL3 SH3KBP1 SH3PXD2A SH3PXD2B SH3RF2 SHARPIN SHB SHBG SHC1 SHISA4 SHISA5 SHLD1 SHOC2 SIAH1 SIAH2 SIGIRR SIGLEC7 SIGMAR1 SIN3A SIN3B SINHCAF SIRPA SIRT1 SIRT3 SIT1 SIVA1 SKA3 SKAP1 SKAP2 SKI SKP2 SLA SLA2 SLAMF1 SLAMF6 SLAMF7 SLBP SLC16A7 SLC19A1 SLC1A2 SLC1A3 SLC1A7 SLC24A4 SLC25A1 SLC25A11 SLC25A12 SLC25A13 SLC25A22 SLC25A3 SLC25A51 SLC2A3 SLC35B3 SLC35E3 SLC36A3 SLC38A4 SLC44A4 SLC4A1AP SLC4A7 SLC4A8 SLC5A9 SLC6A2 SLC6A20 SLC6A3 SLC6A4 SLC7A6OS SLURP1 SLX4 SMAD1 SMAD2 SMAD3 SMAD6 SMAD7 SMARCA4 SMARCB1 SMARCC1 SMARCD1 SMC2 SMC5 SMG1 SMN1 SMOC2 SMPDL3A SMURF1 SMYD2 SNAI1 SNAI2 SNAP91 SNCA SNCAIP SNCB SNIP1 SNRPB SNRPE SNRPF SNTA1 SNX17 SNX18 SNX33 SNX9 SOCS1 SOCS3 SOD2 SORBS3 SOS1 SOX10 SOX4 SOX8 SP1 SP2 SP3 SPAG1 SPCS2 SPDYE3 SPI1 SPIN1 SPINK5 SPN SPNS1 SPON2 SPRED1 SPRY2 SPSB1 SPSB2 SPSB4 SPTA1 SPTAN1 SPTB SPTBN1 SQLE SQSTM1 SRC SRCAP SRCIN1 SRGAP1 SRGAP2 SRGAP3 SRGN SRI SRL SRP54 SRPK1 SRSF1 SRSF2 SSTR4 ST20-MTHFS ST8SIA6 STAM STAM2 STAP1 STAP2 STARD7 STAT1 STAT3 STAT4 STAT5A STAT5B STAT6 STK11 STK11IP STK32A STK38 STUB1 STX12 STX17 STX1A STXBP1 STXBP3 SUB1 SULT1A1 SULT1A2 SUMO1 SUN3 SUPT16H SUPT3H SUPT5H SUPT6H SUPT7L SUPV3L1 SYCN SYK SYN1 SYNGAP1 SYP SYT14 SYT2 SYVN1 TAB1 TAB2 TAC4 TADA1 TADA2A TADA3 TAF1 TAF10 TAF11 TAF1A TAF1B TAF1C TAF3 TAF5 TAF5L TAF6 TAF9 TANC2 TANK TAOK2 TAP1 TAP2 TAPBP TASOR2 TAT TBC1D15 TBC1D16 TBC1D23 TBCA TBK1 TBP TCEAL7 TCF21 TDG TDP2 TDRD3 TEC TEK TEP1 TESC TET3 TEX30 TFAM TFAP2A TFAP2C TFDP1 TFRC TGFA TGFB2 TGFBRAP1 TGIF2LX TGM1 THAP12 THBS1 THRA THRAP3 THRB THY1 TIAM1 TICAM1 TICAM2 TIMM9 TINAGL1 TIRAP TJAP1 TJP3 TLE1 TLE4 TLE5 TLK1 TLN1 TLR1 TLR10 TLR2 TLR3 TLR4 TLR5 TLR9 TM2D1 TM4SF1 TM9SF2 TMCO4 TMED9 TMEM119 TMEM125 TMEM14C TMEM150C TMEM151A TMEM158 TMEM164 TMEM170A TMEM230 TMEM236 TMEM258 TMEM39A TMEM50A TMEM64 TMEM67 TMEM74 TMEM87A TMEM8B TMOD2 TMSB10 TNF TNFAIP2 TNFAIP3 TNFRSF10A TNFRSF10B TNFRSF10C TNFRSF10D TNFRSF11B TNFRSF13B TNFRSF14 TNFRSF18 TNFRSF1A TNFRSF1B TNFRSF4 TNFRSF6B TNFRSF9 TNFSF10 TNFSF11 TNFSF13 TNFSF14 TNFSF15 TNFSF9 TNIK TNIP1 TNRC6B TOLLIP TOMM22 TOMM40 TOP1 TOP2A TOP2B TOPORS TOR1A TOR1AIP1 TP53 TP53BP1 TP53BP2 TP53INP1 TP53RK TP63 TP73 TPD52L2 TPO TPPP TPRN TPT1 TPTE TRADD TRAF1 TRAF2 TRAF3 TRAF3IP2 TRAF4 TRAF5 TRAF6 TRAM1 TRAP1 TRAT1 TRIAP1 TRIB3 TRIM21 TRIM24 TRIM25 TRIM27 TRIM28 TRIM3 TRIM39 TRIM4 TRIM54 TRIM69 TRMT112 TRPC1 TRPC4 TRPC4AP TRPC5 TRRAP TSC22D1 TSG101 TSHR TSLIG3B TSNARE1 TSPAN12 TSPAN13 TSPAN19 TTC1 TTC8 TTF2 TTK TUB TUBA1A TUBA1B TUBA1C TUBA4A TUBB TUBB1 TUBB2B TUBB3 TUBB4A TUBB6 TUBGCP4 TULP1 TWF1 TWIST1 TWIST2 TXN TXNRD1 TYK2 TYROBP U2AF1 U2SURP UBA52 UBC UBD UBE2A UBE2B UBE2D2 UBE2H UBE2I UBE2J1 UBE2M UBE2N UBE3A UBE4A UBE4B UBL4A UBN2 UBR5 UBTD1 UBXN2B UCHL1 UCHL5 UGT8 UHRF2 UIMC1 ULBP1 ULBP2 ULBP3 UNC13A UNC5CL UNG UQCR10 UQCRB UQCRC1 UQCRC2 UQCRFS1 UQCRQ USO1 USP10 USP19 USP2 USP29 USP32 USP4 USP42 USP7 USP8 USP9X UTP14A UVSSA VAPA VAPB VASN VAV1 VCAM1 VCAN VCF1 VCP VDAC1 VDAC2 VDAC3 VDR VGF VHL VIM VN1R1 VPS26C VPS28 VPS37D VPS52 VRK1 VRK2 VTN VWA3B WAC WAS WASHC3 WDR5 WDR75 WDR76 WNT5B WRN WT1 WWC2 WWOX XPA XPC XRCC1 XRCC4 XRCC5 XRCC6 XYLB YBX1 YES1 YKT6 YME1L1 YWHAE YWHAG YWHAQ YWHAZ YY1 ZAP70 ZBED11 ZBED4 ZBTB2 ZBTB7A ZBTB9 ZC3H7B ZC3H8 ZCCHC10 ZDHHC23 ZDHHC8 ZFHX3 ZFP2 ZFP42 ZFR ZFYVE28 ZHX2 ZMIZ1 ZMIZ2 ZMYND11 ZNF106 ZNF146 ZNF148 ZNF175 ZNF182 ZNF2 ZNF222 ZNF223 ZNF229 ZNF253 ZNF280C ZNF367 ZNF395 ZNF415 ZNF420 ZNF430 ZNF433 ZNF44 ZNF461 ZNF552 ZNF563 ZNF572 ZNF573 ZNF613 ZNF619 ZNF668 ZNF689 ZNF699 ZNF708 ZNF716 ZNF770 ZNF846 ZNF850 ZNF891 ZNG1E ZXDA

Column: 41540_2023_267_MOESM9_ESM.xlsx-Random-Gene; 41540_2023_267_MOESM9_ESM.xlsx-Disordered_TCGA-LUAD-Gene; 41540_2023_267_MOESM9_ESM.xlsx-TCGA-LUAD-Gene; 41540_2023_267_MOESM10_ESM.xlsx-ImmuCycRegFramework_Gene-Sample-Gene; 41540_2023_267_MOESM10_ESM.xlsx-ImmuCycRegFramework_Gene-TF-Gene; and 1 more
Caption: Supplementary Data 7
Genes (17): B2M CCL20 CCL22 CCL28 CCR6 CD1C CD2 CD40 CXCL17 CXCR5 EZH2 HSP90B1 KLRK1 LAG3 NT5E RAET1G TAP1

Column: 41540_2023_267_MOESM6_ESM.xlsx-Results_of_DESeq2-Gene
Caption: We used DESeq216 to analyze differential expression of 2**4**  Supplementary Data 4
Genes (249): ANXA1 ARG1 ARG2 B2M B3GAT1 BIRC3 BIRC5 BTLA CADM1 CALR CCL1 CCL11 CCL17 CCL18 CCL19 CCL2 CCL20 CCL21 CCL22 CCL24 CCL26 CCL28 CCL3 CCL4 CCL5 CCL7 CCR10 CCR4 CCR5 CCR6 CCR7 CD14 CD160 CD19 CD1C CD2 CD226 CD244 CD247 CD27 CD274 CD28 CD3D CD3E CD3G CD4 CD40 CD40LG CD48 CD58 CD70 CD80 CD86 CD8A CEACAM8 CIITA CLEC4C CRTAM CSF1 CSF2 CTLA4 CX3CL1 CXCL1 CXCL10 CXCL11 CXCL12 CXCL13 CXCL16 CXCL17 CXCL2 CXCL3 CXCL5 CXCL6 CXCL9 CXCR2 CXCR3 CXCR4 CXCR5 DNMT1 EDNRB ENTPD1 EZH2 FAS FASLG FCGR3A FOXP3 GZMA GZMB HAVCR1 HAVCR2 HLA-A HLA-B HLA-C HLA-DRB1 HLA-E HLA-G HMGB1 HSP90AA1 HSP90AB1 HSP90B1 HSPA12A HSPA12B HSPA13 HSPA14 HSPA1A HSPA1B HSPA2 HSPA4 HSPA5 HSPA6 HSPA8 HSPA9 ICAM1 ICAM2 ICOS ICOSLG IDO1 IDO2 IFNA1 IFNA10 IFNA13 IFNA14 IFNA16 IFNA17 IFNA2 IFNA21 IFNA4 IFNA5 IFNA6 IFNA7 IFNA8 IFNB1 IFNE IFNG IFNW1 IL10 IL10RA IL12A IL12B IL13 IL15 IL17A IL1A IL1B IL2 IL2RA IL4 IL5 IL9 IRF5 ITGAE ITGAL ITGAM ITGAX ITGB2 ITGB7 ITK KIR2DL1 KIR2DL3 KIR3DL1 KIT KLF2 KLRC1 KLRD1 KLRG1 KLRK1 LAG3 LAIR1 LGALS9 LILRA4 MAGEA4 MDM2 MICA MICB NCAM1 NCR1 NOS1 NOS2 NOS3 NR1I3 NT5C NT5E PDCD1 PDCD1LG2 PDIA3 PRF1 PSMB8 PSMB9 PTPRC RAET1E RAET1G RAET1L SELL SELP SELPLG SLAMF1 SLAMF6 SLAMF7 SLAMF8 SLAMF9 SMC3 STAT1 TAP1 TGFB1 TGFB2 TGFBR2 TGIF1 THBD TIGIT TIMD4 TLR1 TLR10 TLR2 TLR3 TLR4 TLR5 TLR6 TLR7 TLR8 TLR9 TNF TNFAIP3 TNFRSF10A TNFRSF10B TNFRSF14 TNFRSF18 TNFRSF25 TNFRSF4 TNFRSF6B TNFRSF8 TNFRSF9 TNFSF10 TNFSF14 TNFSF15 TNFSF18 TNFSF4 TNFSF8 TNFSF9 TP53 TRAF1 TUBA4A ULBP1 ULBP2 ULBP3 VCAM1 VEGFA VSIR VTCN1 ZAP70

Column: 41540_2023_267_MOESM4_ESM.xlsx-Immune_genes-Gene
Caption: To identify the signature genes that influence the TCGA-LUAD immune cycle**2**  Supplementary Data 2
Genes (177): ANXA1 ARG1 ARG2 B2M BIRC5 BTLA CADM1 CALR CCL1 CCL11 CCL17 CCL19 CCL2 CCL20 CCL21 CCL22 CCL24 CCL26 CCL28 CCL3 CCL4 CCL5 CCL7 CCR10 CCR4 CCR5 CCR6 CCR7 CD160 CD2 CD226 CD244 CD247 CD27 CD274 CD28 CD3D CD3E CD3G CD40 CD40LG CD48 CD58 CD70 CRTAM CSF1 CTLA4 CX3CL1 CXCL1 CXCL10 CXCL11 CXCL12 CXCL13 CXCL16 CXCL2 CXCL3 CXCL5 CXCL6 CXCL8 CXCL9 CXCR2 CXCR3 CXCR4 CXCR5 DNMT1 EDNRB EZH2 GZMB HAVCR1 HAVCR2 HLA-A HMGB1 HSP90AA1 HSP90AB1 HSP90B1 HSPA12A HSPA12B HSPA13 HSPA14 HSPA1A HSPA1B HSPA2 HSPA4 HSPA5 HSPA6 HSPA8 HSPA9 ICAM1 ICOS ICOSLG IDO1 IDO2 IFNA1 IFNA10 IFNA13 IFNA14 IFNA16 IFNA17 IFNA2 IFNA21 IFNA4 IFNA5 IFNA6 IFNA7 IFNA8 IFNB1 IFNE IFNG IFNW1 IL10 IL12A IL12B IL13 IL1A IL1B IL2 IL4 IRF5 ITGB2 KLF2 KLRK1 LAG3 LAIR1 LGALS9 MAGEA4 MDM2 MICA MICB NECTIN3 NOS1 NOS2 NOS3 NT5C PDCD1 PDCD1LG2 PDIA3 PRF1 RAET1E RAET1G SLAMF1 SLAMF6 SLAMF7 SLAMF8 SLAMF9 SMC3 STAT1 TAP1 TGFB1 TIGIT TIMD4 TLR1 TLR10 TLR2 TLR3 TLR4 TLR5 TLR6 TLR7 TLR8 TLR9 TNF TNFRSF14 TNFRSF18 TNFRSF25 TNFRSF4 TNFRSF8 TNFRSF9 TNFSF14 TNFSF15 TNFSF18 TNFSF4 TNFSF8 TNFSF9 TP53 VEGFA VSIR VTCN1

Column: 41540_2023_267_MOESM10_ESM.xlsx-ImmuCycRegFramework_Gene-TF-TF
Caption: showed that due to the regulation of TFs such as ATF3 (interaction score = 0.3**8**)  Supplementary Data 8
Genes (34): AR ATF3 CEBPB CREB1 ELF1 ELK1 ESR1 ETS1 ETS2 FOS FOXA1 GATA1 GATA2 HNF1A IRF1 IRF2 JUN LEF1 MYB NFATC1 NFATC2 NFYB NR3C1 PAX5 RELA RXRA SP1 SRY STAT4 TBP TCF7L2 TFAP2A TP53 YY1

Column: 41540_2023_267_MOESM10_ESM.xlsx-L0RegFramework_Gene-TF-TF
Caption: showed that due to the regulation of TFs such as ATF3 (interaction score = 0.3**8**)  Supplementary Data 8
Genes (29): CEBPB ELF1 ELK1 ESR1 ETS1 ETS2 FOS FOXA1 GATA1 GATA2 IKZF1 IRF1 IRF2 JUN LEF1 MYB NFATC2 NR3C1 PAX5 RXRA SP1 SRY STAT1 STAT4 TBP TCF7L2 TFAP2A TP53 YY1

Column: 41540_2023_267_MOESM10_ESM.xlsx-L0RegFramework_Gene-TF-Gene
Caption: showed that due to the regulation of TFs such as ATF3 (interaction score = 0.3**8**)  Supplementary Data 8
Genes (16): B2M CCL20 CCL22 CCL28 CCR6 CD1C CD2 CD40 CXCL17 CXCR5 EZH2 HSP90B1 KLRK1 LAG3 RAET1G TAP1
